Paper: PMC8017210
Source: Rummagene, which extracts columns of genes from supplementary tables. Genes are given as human symbols even where the study used another organism, and not in the table's order.

Column: fcell-09-641133.nxml--Gene_symbol
Caption: variants were identified in different patients, including four truncating variants and eight missense variants (**Table 2**)  Deleterious and rare variants in genes interacting with CSF1RCBLSLA2GRB2IL34FYNINPPL1THOC5SOCS1
Genes (8): CBL FYN GRB2 IL34 INPPL1 SLA2 SOCS1 THOC5
